Paper: PMC5145728
Gene lists read by software from the paper's tables and supplementary files (Rummagene). Names were converted to human gene symbols, whatever the organism studied; row order is not kept.

Column: v1.xml-Table_2-Gene_Region
Genes (11): ROR2, SGCZ, ENPP7, DNAAF1, PTPN5, ZDHHC2, COL21A1, TAF1C, MTAP, PKD1L1, SINHCAF
